Paper: PMC13587963
Gene lists read by software from the paper's tables and supplementary files (Rummagene). Names were converted to human gene symbols, whatever the organism studied; row order is not kept.

Column: ADVS-13-e20935-s004.xls-oillongbmdl_with_KEGG-Table_S9_Benchmark_Dose_Modeling_of_Differentially_Expressed_Genes_in_Response_to_Oil-PP_NP_Exposure_in_vitro
Genes (198): ACAD11, ADM2, ADRB1, AKIRIN2, ALDH1L2, ALG9, ALKBH3, ALOX12, APOBEC3G, ARFGEF3, ARRDC4, ASNS, ATP5MC1, BCL2L12, BEX4, BIK, BMP3, BMP4, BOD1, BUD31, C22orf23, CA2, CACNA1G, CALCB, CALM1, CCDC163, CCDC28A, CCDC50, CCDC80, CD9, CDH7, CDON, CEBPB, CERK, CHST6, CIPC, CNPY2, CORO7, CPNE1, CRCP, CRIP3, CSNK1A1, CSTA, CTH, CTSA, CTSV, CYP26A1, DAZAP2, DDIT3, DDRGK1, DERL3, DHRS2, DNAJC14, DUSP1, EGLN3, EIF4EBP1, EIF6, EMC9, EMD, EOMES, ERBB3, FAF1, FBLL1, FGF21, FGF23, FHIT, FUT1, GDF10, GINS4, GMDS, GYPC, HAX1, HBQ1, HERPUD1, HRK, IFIT1, IGFBPL1, IGSF21, IGSF5, INSIG1, INTS12, ISG20, JOSD1, KBTBD4, KIT, KLHL41, KRABD4, LONRF2, LPCAT4, LRRC49, LYPD6, LYRM1, MAJIN, MAT2A, MED11, MED8, MICA, MLLT3, MMD, MSRB1, MT-CO3, MTFMT, MTHFD1L, MTHFD2, MYLIP, NEIL2, NGRN, NREP, NSL1, NT5C2, PALM3, PCDH20, PIF1, PIP4K2C, PLRG1, PNLIPRP1, POLR1D, POLR1E, PPP1R15A, PRMT2, PRPF38A, PRR4, PSAT1, PSPH, PVR, RABEPK, RAC2, RAET1G, RANGRF, RAPGEF3, RASGRP2, RIPK2, RNASEH2B, RNF24, RPP40, RSL1D1, RTCA, RUBCN, S1PR1, SACK1D, SARS1, SCD5, SDCCAG8, SGCE, SGF29, SH2D3A, SLC1A4, SLC1A5, SLC25A4, SLC31A2, SLC35B1, SLC35D1, SLC3A2, SLC49A4, SLC7A1, SLC7A7, SLC8A1, SMIM43, SMYD5, SNAI2, SNN, SOSTDC1, SPATA9, SPMIP8, SPOCK3, SRPX2, SRR, STAC2, SUPT3H, SYP, SYT2, TERF2IP, TES, TGM1, TMEM182, TMEM243, TMEM268, TNFRSF19, TRIB3, TRIM2, TUFT1, TUNAR, UBD, ULBP1, UPP1, VAMP1, WDR45, WDSUB1, XBP1, YARS1, ZBTB46, ZCCHC17, ZEB2, ZFAND1, ZFR, ZFYVE21, ZNF140, ZNF512

Column: ADVS-13-e20935-s001.xls-waterlongbmdl_with_KEGG-Table_S10_Benchmark_Dose_Modeling_of_Differentially_Expressed_Genes_in_Response_to_water-PP_NP_Exposure_in_vitro
Genes (500): AARS1, ABCC11, ABT1, ACCS, ACTN2, ACTRT3, ACVRL1, ADCY4, ADM, AFG2B, AKAP6, ALDH1L2, ALDH4A1, ALOX12, ALS2CL, AMT, ANKFN1, ANKRD18A, ANKRD31, ANKRD37, ANKRD44, ANKRD62, APBB3, AQP7, ARHGAP30, ARHGAP32, ARHGEF39, ARL14, ARMCX2, ARMH4, ARMS2, ARRDC3, ARRDC4, ASAH2, ASNS, ATF3, ATG2B, ATOX1, ATP2A3, ATP5MC1, ATXN2L, AUTS2, AXL, B3GNT9, B4GALT1, BANK1, BCL6, BEST1, BFAR, BHLHE40, BHLHE41, BICD1, BLOC1S3, BLTP3A, BMAL1, BMP2, BNIP3L, BTG1, C11orf96, C1orf50, C2CD2L, C4orf33, C6orf58, C8orf48, CA5B, CALCOCO2, CALML6, CANX, CAPG, CAPN12, CARS1, CAVIN1, CCBE1, CCDC174, CCDC177, CCDC70, CCND2, CD44, CDC20B, CDNF, CEACAM1, CEACAM21, CEBPG, CELF3, CERT1, CFAP53, CHD2, CHP2, CHRM3, CHRNA1, CHRNA10, CLDN14, CNOT6L, COA3, COA4, COL19A1, COL23A1, COL4A3, COLGALT2, COX6A2, COX6B1, COXFA4L2, CPNE9, CPT1A, CREB5, CRIP3, CSRNP1, CTDP1, CTR9, CXCL8, CYB5R2, CYP2A6, CYSLTR1, DCAF4L1, DCST2, DDB2, DDIT4, DDX11, DENND3, DHRS12, DKK2, DMRTC1, DMRTC1B, DNAH3, DNAH8, DNAJA1, DNAJC14, DNAJC18, DPH2, DSG3, DUSP1, DUSP10, DUSP16, DYNLL1, DZIP1L, E2F2, EAF2, EGFL6, EIF4EBP1, EME1, ENO4, EOLA1, EOLA2, ERBB4, ETV5, FAABTP, FADD, FAM167B, FAM193B, FANCE, FAS, FBXO24, FBXW4, FES, FHIT, FKTN, FOS, FOSL2, FREM3, FRMD1, FUT1, FYN, G0S2, GAB2, GABRD, GADD45B, GARS1, GATAD1, GCNT2, GCSH, GDPGP1, GEM, GOLGA7B, GOLGA8R, GOLGA8S, GPRC5A, H1-0, H1-10, H2BC21, H2BC26, H3C14, H3C15, H4C14, HAPLN2, HBP1, HECW2, HERPUD1, HES1, HES2, HEY1, HGSNAT, HILPDA, HIVEP1, HIVEP2, HK2, HOXB4, HOXD10, HSD17B8, HSP90AA1, HSPA1B, HSPB8, HSPH1, HYLS1, IARS1, ICAM1, IFI27L2, IFIT1, IFRD1, IL18, INHBA, INHBE, INKA2, INPP4B, INSL6, IRAK2, ITGAM, ITGB3, JUN, KAT7, KCTD12, KCTD21, KHDRBS3, KIAA1755, KLF10, KLF6, KLF7, KLF9, KLHDC7B, KLHL6, KRT75, KRTAP19-1, KRTAP21-2, L1TD1, LAMB3, LEKR1, LEPROTL1, LGALS8, LIX1, LRFN5, LRRC27, LURAP1L, LY6G6F, LYRM9, MAFF, MAMDC2, MAP1LC3C, MAP3K19, MARF1, MARS1, MCEMP1, MCM10, MED12L, MEIS1, METTL22, MEX3C, MFAP4, MID2, MIDEAS, MMP3, MRPL20, MRPL57, MRPS12, MSH5, MST1, MT-ATP8, MT-CO3, MT-CYB, MT1X, MTERF1, MTHFD2, MUC6, MYH7, MYL5, MYO5B, NAALADL1, NANOS1, NDRG1, NDUFAF1, NDUFB2, NDUFC2, NECTIN4, NEDD4L, NEFM, NEUROD2, NFIL3, NFKBIA, NHLH1, NHLRC4, NHS, NHSL1, NLRP2, NMNAT2, NOL4, NR1D1, NRP2, NTNG1, NUAK2, OPHN1, OR2W3, OSER1, OST4, OTOG, OTUD1, OVOL3, P2RX6, PAK3, PATJ, PCDHGA3, PCK2, PCYOX1L, PHF21A, PIK3R5, PIM1, PIMREG, PLA2G15, PLA2G4C, PLA2G7, PLAAT1, PLAU, PLCL1, PLIN2, PLXDC1, PMF1-BGLAP, POLR1G, POLR2F, POP1, POU5F1B, PPFIBP1, PPP1R15A, PPP1R15B, PRAMEF14, PRELID3A, PSAT1, PSPH, PTGDS, PTK6, PTPN5, PTPRM, PTX3, PYM1, RAB37, RAB39B, RAET1G, RAPGEF3, RASGRP2, RASGRP3, RASL11B, RBM12, RBMXL2, RBMXL3, RDH10, RDH16, RFFL, RFTN1, RGS16, RGS20, RGS7, RHCE, RHEBL1, RHOB, RHOBTB1, RIPK2, RIPPLY1, RNF180, RNF213, RNMT, RP9, RPS6KA2, RSPH9, S1PR1, S1PR3, SACK1A, SAMD9, SARS1, SAXO4, SCAPER, SCN8A, SDCCAG8, SELPLG, SEMA4A, SETD5, SETDB2, SF3B5, SH2B3, SHC2, SLC1A4, SLC22A11, SLC24A4, SLC25A27, SLC2A3, SLC31A2, SLC3A2, SLC43A1, SLC4A10, SLC7A1, SLC7A3, SLFN5, SLIRP, SLX9, SMAD7, SMIM11, SMIM34, SNAI2, SNAI3, SOX4, SPAG4, SPATA31G1, SPDYE1, SPICE1, SPMAP2, SPMIP1, SPP1, STC1, STC2, STPG3, STRA6, SULT2A1, SUSD2, SUSD4, SYNGAP1, TARS1, TBC1D5, TCEAL2, TCEAL7, TCIM, TCP10L, TEC, TENM1, TFDP2, TGFBI, TGIF1, TGM1, THBS3, THBS4, THNSL2, TICAM2, TIPARP, TK2, TM4SF19, TMEM163, TMEM178A, TMEM179, TMEM268, TMEM50B, TMEM52B, TNC, TNFAIP3, TNFRSF9, TNS4, TOX, TPRG1L, TPST2, TRAF1, TRIB1, TRIM61, TSC22D3, TSPAN2, TTC9B, TUBA3D, TUFT1, TVP23C, TXNIP, TYW2, UBD, UBR4, UGDH, UNC79, UNC80, USHBP1, UTP3, UVSSA, VEGFA, VNN2, WDR86, XBP1, XCL1, YARS1, ZAR1L, ZBED3, ZBTB10, ZBTB25, ZFP42, ZMAT1, ZNF112, ZNF236, ZNF25, ZNF274, ZNF333, ZNF444, ZNF460, ZNF475, ZNF548, ZNF565, ZNF587B, ZNF608, ZNF627, ZNF763, ZNF850, ZNF879, ZSCAN5A
